Paper: PMC10352910
Gene lists read by software from the paper's tables and supplementary files (Rummagene). Names were converted to human gene symbols, whatever the organism studied; row order is not kept.

Column: Table_1.XLSX-TableS1-Supplementary_Table_S1_List_of_assay_IDs_TaqMan_Gene_Expression_assays_used_for_quantitative_real-time_PCR
Caption: Shiga, Japan, and cDNA was subjected to qPCR using TaqMan® GeneExpression Assays (Thermo Fisher; **Supplementary Table S1**)  Click here for additional data file
Genes (7): IFI44, STAT1, UBE2L6, BATF2, SERPING1, S100P, VAMP5

Column: Table_1.XLSX-TableS8_DEG0_1-Supplementary_Table_S8_List_of_genes_differently_expressed_between_rpoB_H445Y_and_S450L_groups_obtained_by_DESeq2_with_adjusted_P_values_0_1_set_as_default
Caption: Shiga, Japan, and cDNA was subjected to qPCR using TaqMan® GeneExpression Assays (Thermo Fisher; **Supplementary Table S1**)  Click here for additional data file
Genes (51): COX7C, ADCY3, SLC2A4, AKAP12, GCH1, SAMD4A, PRSS21, ARG1, ABCA9, PARP11, RPH3A, LGALS3BP, NACAD, RGPD1, IL31RA, FUNDC2, HBD, KIF16B, GBP4, PAGE2B, POLR2K, EPSTI1, IFIT1, TEKT2, KLRF1, CMPK2, MOV10, KRT23, WLS, SERPING1, S100P, ABCC4, SLFN5, RGPD2, NCAPH, FHIP1A, GZMK, RMI2, TAGLN, NECAB2, GPC4, TNFAIP6, RSAD2, RTP4, GATA2, FFAR3, TYMS, APOBEC3B, AOC1, MYL3, USP53
